Gene lists read by software from the paper's tables and supplementary files (Rummagene). Names were converted to human gene symbols, whatever the organism studied; row order is not kept.

Genes (25): ACADM, ACADVL, ASS1, BCAT2, BCKDHB, CBS, CPT1A, CPT2, DNAJC12, ETFB, FAH, GCDH, HADHA, HMGCL, HPD, MAT1A, MCCC1, MMACHC, MMUT, OTC, PAH, PCBD1, PCCB, SLC22A5, SLC3A1
Column: JMD2-63-146.nxml--Gene
Caption: genotypes together with the geographical origin of the patients' parents are shown in Table **3**  Genotype of patients diagnosed with an IEM by newborn screening in MadridPAH21DNAJC12PCBD1GCDHMCCC1c.1015G > A (p.Val339Met)/c.1635dupT (p.Ser546Ter)PCCBMAT1AFAHHPDBCKDHBc.370C > T (p.Arg124Trp)/c.743C > T (p.Ala248Val)c.(51 + 1_52–1)_(175 + 1_176–1)/c.(51 + 1_52–1)_(175 + 1_176–1)BCAT2CBSSLC3A1OTCASS1HMGCLACADM7ACADVLHADHASLC22A5CPT2ETFBCPT1AMMACHCc.748C > T (p.Arg250Ter)/c.748C > T (p.Arg250Ter)MMUTc.220G > T (p.Glu74Ter)/c.548A > T (p.His183Leu)

Paper: PMC8898721
